Gene lists read by software from the paper's tables and supplementary files (Rummagene). Names were converted to human gene symbols, whatever the organism studied; row order is not kept.

Genes (23): CDC42 RAC1 RAC2 RAC3 RHOA RHOB RHOBTB1 RHOBTB2 RHOBTB3 RHOC RHOD RHOF RHOG RHOH RHOJ RHOQ RHOT1 RHOT2 RHOU RHOV RND1 RND2 RND3
Column: DataSheet2.pdf-0-Symbol

Genes (38): ABR AKAP13 ALS2 ARHGEF1 ARHGEF10 ARHGEF10L ARHGEF11 ARHGEF12 ARHGEF15 ARHGEF16 ARHGEF17 ARHGEF18 ARHGEF19 ARHGEF2 ARHGEF25 ARHGEF26 ARHGEF28 ARHGEF3 ARHGEF33 ARHGEF35 ARHGEF37 ARHGEF38 ARHGEF39 ARHGEF4 ARHGEF40 ARHGEF5 ARHGEF6 ARHGEF7 ARHGEF9 BCR DNMBP ECT2 ECT2L FARP1 FARP2 FGD1 FGD2 FGD3
Column: DataSheet2.pdf-1-Unnamed_0

Genes (38): DOCK1 DOCK2 DOCK3 DOCK4 DOCK5 FGD4 FGD5 FGD6 ITSN1 ITSN2 KALRN MCF2 MCF2L MCF2L2 NET1 NGEF OBSCN PLEKHG1 PLEKHG2 PLEKHG3 PLEKHG4 PLEKHG4B PLEKHG5 PLEKHG6 PLEKHG7 PREX1 PREX2 RASGRF1 RASGRF2 SOS1 SOS2 SPATA13 TIAM1 TIAM2 TRIO VAV1 VAV2 VAV3
Column: DataSheet2.pdf-2-Symbol

Genes (7): DOCK10 DOCK11 DOCK6 DOCK7 DOCK8 DOCK9 RAP1GDS1
Column: DataSheet2.pdf-3-Symbol

Genes (38): ABR ARAP1 ARAP2 ARAP3 ARHGAP1 ARHGAP10 ARHGAP11A ARHGAP11B ARHGAP12 ARHGAP15 ARHGAP17 ARHGAP18 ARHGAP19 ARHGAP20 ARHGAP21 ARHGAP22 ARHGAP23 ARHGAP24 ARHGAP25 ARHGAP26 ARHGAP27 ARHGAP28 ARHGAP29 ARHGAP30 ARHGAP31 ARHGAP32 ARHGAP33 ARHGAP35 ARHGAP36 ARHGAP39 ARHGAP4 ARHGAP40 ARHGAP42 ARHGAP44 ARHGAP5 ARHGAP6 ARHGAP8 ARHGAP9
Column: DataSheet2.pdf-4-Symbol

Genes (30): ARFGAP2 ARFGAP3 ARHGAP45 BCR CHN1 CHN2 DEPDC1 DEPDC1B DLC1 FAM13A FAM13B GMIP MYO9A MYO9B OCRL OPHN1 PIK3R1 PIK3R2 RACGAP1 RALBP1 RALGAPA1 SH3BP1 SRGAP1 SRGAP2 SRGAP3 STARD13 STARD8 SYDE1 SYDE2 TAGAP
Column: DataSheet2.pdf-5-Symbol

Genes (24): CDC42BPA CDC42BPB CDC42BPG CIT CKB DGKA DGKG DGKQ INPP5B LIMK1 LIMK2 MAP3K1 MAP3K10 MAP3K11 MAP3K12 MAP3K13 MAP3K14 MAP3K2 MAP3K3 MAP3K4 MAP3K5 MAP3K6 MAP3K7 MAP3K9
Column: DataSheet2.pdf-7-Symbol_Subgroup

Genes (25): MAP3K15 MAP3K19 MAP3K21 MYLK MYLK2 MYLK3 MYLK4 PAK1 PAK2 PAK3 PAK4 PAK5 PAK6 PIK3CA PIP5K1C PKN1 PKN2 PKN3 PLK1 PLK2 PLK3 PTK2 PTK2B ROCK1 ROCK2
Column: DataSheet2.pdf-8-Symbol

Genes (25): AAAS ABCD3 ABI1 ABI2 ABL2 ACBD5 ACTB ACTC1 ACTG1 ACTN1 ACTR2 ACTR3 RPS6KA1 RPS6KA2 RPS6KB1 RPS6KB2 SLK STK10 STK38 TAOK1 TAOK2 TAOK3 TNK1 TNK2 VRK2
Column: DataSheet2.pdf-9-Symbol

Genes (25): ACTR3B ACTR3C ADD3 AKAP12 ALDH3A2 AMIGO2 ANKLE2 ANKRD26 ANLN ARFIP2 ARL13B ARMCX3 ARPC1A ARPC1B ARPC2 ARPC3 ARPC4 ARPC5 ARPC5L ATP6AP1 BAIAP2 BAIAP2L1 BASP1 BCAP31 BRK1
Column: DataSheet2.pdf-10-Symbol

Genes (26): C1QBP CAPZB CAV1 CAVIN1 CCDC187 CCDC88A CCP110 CCT2 CCT6A CCT7 CDC42EP1 CDC42EP2 CDC42EP3 CDC42EP4 CDC42EP5 CDC42SE1 CDC42SE2 CEP97 CKAP4 CLTC COPS2 COPS4 CPD CPNE2 CPSF7 VMA22
Column: DataSheet2.pdf-11-Symbol

Genes (24): CYFIP1 DBN1 DBT DDRGK1 DDX39B DDX4 DIAPH1 DIAPH2 DIAPH3 DLG5 DSG1 DSG2 DSP DST EFHD2 ELMO2 EMC3 EMD EPSTI1 ERBIN ESYT1 FAF2 RIPOR1 RIPOR2
Column: DataSheet2.pdf-12-Symbol

Genes (26): FAM135A FAM169A FAM91A1 FERMT2 FLOT1 FLOT2 FMNL3 FNBP1 FNBP1L GARRE1 GFOD1 GIT1 GIT2 GJA1 GOLGA3 GOLGA8R GPS1 HGS HINT2 HMOX2 HNRNPC HSPE1 IQGAP1 IQGAP2 RIPOR3 SACK1B
Column: DataSheet2.pdf-13-Symbol

Genes (26): IQGAP3 ITGB1 JMY JUP KCTD3 KIDINS220 KIF14 KTN1 LAMTOR1 LBR LEMD3 LETM1 LMAN1 LMNB1 LRRC1 MACO1 MCAM MOSPD2 MPP7 MPRIP MTMR1 MTR MUC13 MYH11 MYL12B MYO6
Column: DataSheet2.pdf-14-Symbol

Genes (26): NAP1L1 NCF2 NCK1 NCK2 NCKAP1 NDUFA5 NDUFS3 NHS NIPSNAP2 NISCH NOC2L NSFL1C NUDC OSBPL11 PAK1IP1 PCDH7 PEAK1 PGRMC2 PHIP PKP4 PLD1 PLD2 POTEE PTPN13 RAB7A RASAL2
Column: DataSheet2.pdf-15-Symbol

Genes (26): RBBP6 RBMX RHPN1 RHPN2 RNF20 RRAS2 RTKN RTKN2 SCFD1 SCRIB SEMA4F SENP1 SH3PXD2A SH3RF1 SH3RF2 SH3RF3 SHKBP1 SHMT2 SLC1A5 SLC4A7 SLITRK3 SLITRK5 SNAP23 SOWAHC SOX9 SPEN
Column: DataSheet2.pdf-16-Symbol

Genes (26): SPTAN1 SPTBN1 SRA1 SRRM1 STAM STAM2 STBD1 STEAP3 STOM STX5 SWAP70 TEX2 TFRC TJP2 TMEM59 TMEM87A TMOD3 TMPO TOR1AIP1 TPM3 TPM4 TRA2B TRIOBP TRIP10 TUBA1B TWF1
Column: DataSheet2.pdf-17-Symbol

Genes (26): BLTP3B TXNL1 UACA USP9X VAMP3 VANGL1 VANGL2 VAPB VCP VIM WAS WASF1 WASF2 WASF3 WASL WDR11 WDR6 WDR81 WDR91 WHAMM WIPF1 WIPF2 WIPF3 WWP2 YKT6 ZNF512B
Column: DataSheet2.pdf-18-Symbol

Genes (7): ARAP2 ARHGAP1 ARHGAP29 ARHGAP30 ARHGAP35 ARHGAP39 ARHGAP9
Column: DataSheet4.pdf-1-Symbol

Genes (13): ARHGEF15 ARHGEF25 CHN2 DEPDC1 DEPDC1B ECT2 FGD5 MCF2 PIK3R1 PIK3R2 PLEKHG2 PLEKHG4 STARD13
Column: DataSheet4.pdf-2-Symbol

Genes (12): ACTB ACTC1 CDC42BPA MAP3K1 MYLK PAK6 PIK3CA PKN2 PLK1 RPS6KB1 STK10 TNK1
Column: DataSheet4.pdf-4-Symbol

Genes (6): ACTR3B ANLN ARL13B ARPC1A CKAP4 DST
Column: DataSheet4.pdf-5-Symbol

Genes (10): GFOD1 IQGAP3 ITGB1 KIF14 MTMR1 MYH11 NHS OSBPL11 PAK1IP1 RIPOR3
Column: DataSheet4.pdf-6-Symbol

Genes (14): POTEE PTPN13 RHPN1 RRAS2 SH3RF2 SLC4A7 SLITRK3 SOX9 SPTAN1 TFRC TRA2B TXNL1 WASL WIPF1
Column: DataSheet4.pdf-7-Symbol

Paper: PMC12753894
